Paper: PMC12281402
Source: Rummagene, which extracts columns of genes from supplementary tables. Genes are given as human symbols even where the study used another organism, and not in the table's order.

Column: mmc1.pdf-10-Unnamed_0; mmc6.pdf-48-Unnamed_0
Genes (21): AFG2A, CLCNKA, COCH, COL11A1, COL1A1, COQ6, DSPP, EYA1, KIT, MT-ND5, NLRP3, OTOA, OTOG, OTOGL, PRPS1, SLC12A2, SLC12A3, SSBP1, TECTA, TMPRSS3, WFS1

Column: mmc2.xlsx-Table_S2-Unnamed_8
Genes (61): ACTG1, ADGRV1, ADPRS, AFG2A, ANKRD11, CDH23, CLCNKA, COCH, COL11A1, COL1A1, COL4A3, COL4A5, COQ6, CRB1, CTCF, DNAJC3, DSPP, ELMOD3, ESRRB, EYA1, EYA4, GATA3, GJB2, GSDME, ILDR1, KCNQ4, KIT, LMX1A, LOXHD1, MAP1B, MITF, MPZL2, MT-ND5, MYH9, MYO15A, MYO6, MYO7A, NLRP3, OTOA, OTOG, OTOGL, PDE6B, PLS1, POU3F4, POU4F3, PRPS1, RBM10, SIX1, SLC12A2, SLC12A3, SLC26A4, SMAD4, SOX10, SSBP1, STRC, TECTA, TJP2, TMC1, TMPRSS3, USH2A, WFS1

Column: mmc3.xlsx-Table_S6-Table_S6_Genomic_variants_identified_from_SNHL_patients
Genes (60): ACTG1, ADGRV1, ADPRS, AFG2A, ANKRD11, CDH23, CLCNKA, COCH, COL11A1, COL1A1, COL4A3, COL4A5, COQ6, CTCF, DNAJC3, DSPP, ELMOD3, ESRRB, EYA1, EYA4, GATA3, GJB2, GSDME, ILDR1, KCNQ4, KIT, LMX1A, LOXHD1, MAP1B, MITF, MPZL2, MT-ND5, MYH9, MYO15A, MYO6, MYO7A, NLRP3, OTOA, OTOG, OTOGL, PDE6B, PLS1, POU3F4, POU4F3, PRPS1, RBM10, SIX1, SLC12A2, SLC12A3, SLC26A4, SMAD4, SOX10, SSBP1, STRC, TECTA, TJP2, TMC1, TMPRSS3, USH2A, WFS1

Column: mmc4.xlsx-Table_S8-Unnamed_1
Genes (30): ADGRV1, CDH23, CEP250, CIB2, CLCNKA, COQ6, GPSM2, GRXCR1, HARS2, ILDR1, LHFPL5, MPZL2, MYO15A, MYO3A, MYO6, MYO7A, OTOF, OTOG, OTOGL, PKHD1L1, PNPT1, PTPRQ, SLC12A3, SLC26A4, STRC, TMPRSS3, TPRN, TRIOBP, USH2A, WFS1

Column: mmc6.pdf-3-GJB2; mmc6.pdf-3-GJB2_1
Genes (32): ACTG1, ANKRD11, CDH23, CLCNKA, COCH, COL11A1, COL1A1, COL4A3, COL4A5, EYA1, EYA4, GATA3, KCNQ4, LMX1A, MITF, MPZL2, MYO15A, MYO6, MYO7A, OTOA, OTOGL, POU3F4, POU4F3, SIX1, SLC12A2, SLC26A4, STRC, TECTA, TMC1, TMPRSS3, USH2A, WFS1
